Paper: PMC11769308
Gene lists read by software from the paper's tables and supplementary files (Rummagene). Names were converted to human gene symbols, whatever the organism studied; row order is not kept.

Column: vetsci-12-00065.nxml-Table_1-Gene_1
Genes (18): OCLN, CCL5, IL10, XCL1, CXCR1, CXCL14, CLDN1, CXCR2, CCL2, HSPA1A, CCL20, CRP, CXCL12, IL18, IL6, HSPD1, CCR2, CCL4
